Source: Rummagene, which extracts columns of genes from supplementary tables. Genes are given as human symbols even where the study used another organism, and not in the table's order.

Genes (5): GAPDH, MEPE, MMP9, RPL32, SOST
Column: ACEL-23-e14421-s001.docx-0-Genomic_Target

Paper: PMC11634739
